Paper: PMC5495830
Gene lists read by software from the paper's tables and supplementary files (Rummagene). Names were converted to human gene symbols, whatever the organism studied; row order is not kept.

Column: fcimb-07-00291.nxml--Gene
Caption: NOX1CYBB/NOX2NOX3NOX4NOX5DUOX1DUOX2GAPDH
Genes (7): NOX3 NOX4 GAPDH DUOX1 NOX1 DUOX2 NOX5
